Paper: PMC8136856
Source: Rummagene, which extracts columns of genes from supplementary tables. Genes are given as human symbols even where the study used another organism, and not in the table's order.

Column: pcbi.1008956.s003.docx-1-Variable
Caption: values for the independent variables are shown in the Tables A and B in **S3 Supplement**  Physiological values of dependent and independent variables.(DOCX)  Click here for additional data file
Genes (14): IDO1, SLC18A2, TPH2, SLC6A4, CORT, KMO, LAT, DDC, COMT, QPRT, SLC6A3, HAAO, KYNU, TH

Column: pcbi.1008956.s004.docx-0-Xin
Caption: Indeed, all gains in our model are reasonable, as it can be seen in **S4 Supplement**  Sensitivity analysis.(DOCX)  Click here for additional data file
Genes (10): SLC18A2, HAAO, DDC, TH, SLC6A4, COMT, CORT, SLC6A3, KMO, LAT

Column: pcbi.1008956.s004.docx-1-Xin
Caption: Indeed, all gains in our model are reasonable, as it can be seen in **S4 Supplement**  Sensitivity analysis.(DOCX)  Click here for additional data file
Genes (10): CORT, SLC6A3, KYNU, SLC6A4, LAT, HAAO, IDO1, DDC, KMO, SLC18A2
